Paper: PMC6015155
Gene lists read by software from the paper's tables and supplementary files (Rummagene). Names were converted to human gene symbols, whatever the organism studied; row order is not kept.

Column: zgfazz-13-6-591.nxml--Unnamed_0
Caption: 重新调取22例可行再切片的蜡块，行相关肿瘤免疫组化检测(CK、NSE、CgA，Syn、CD56、TTF1、S-100、CD99、Ki-67、Bcl-2)(图 2)。结合既往免疫组化结果分析其病理临床特点，其中Ki-67用细胞的百分阳性率表示，核阳性表达的中位数为2%，其它指标用阳性及阴性表示(**表 2**)  28例支气管肺类癌的免疫组化指标的总体阳性率及亚型（TC/AC）的阳性率和TC与AC间统计学比较The total and subtype (TC/AC) positive ratio and statistical comparisons of IMC marker for TC and AC of 28 bronchopulmonary carcinoidCKNSECgASynCD56S100TTF1CD99Bcl-2
Genes (5): TTF1, BCL2, CD99, NCAM1, ENO2
